Gene lists read by software from the paper's tables and supplementary files (Rummagene). Names were converted to human gene symbols, whatever the organism studied; row order is not kept.

Genes (227): AAK1, ABL1, ABL2, ACVR1, ACVR1B, ACVR2A, ADCK1, ADK, ARAF, ATM, ATR, AURKA, AURKB, AXL, BCKDK, BMP2K, BMPR1A, BMPR2, BRAF, BUB1, CAMK2B, CAMK2D, CAMK2G, CAMKK2, CDC42BPA, CDC42BPB, CDK1, CDK12, CDK16, CDK17, CDK18, CDK19, CDK2, CDK4, CDK5, CDK6, CDK7, CDK8, CDK9, CHEK1, CHEK2, CHKA, CHKB, CHUK, CIT, CLK2, CSK, CSNK1A1, CSNK1D, CSNK1E, CSNK1G1, CSNK1G2, CSNK1G3, CSNK2A1, CSNK2A2, DAPK3, DCK, DDR1, DSTYK, DYRK1A, EGFR, EIF2AK2, EIF2AK4, EPHA1, EPHA2, EPHA4, EPHA7, EPHB2, EPHB4, ERN1, FASTKD5, FER, FGFR2, FN3K, FN3KRP, FRK, FYN, GAK, GSK3A, GSK3B, HYKK, IGF1R, IKBKB, IKBKE, ILK, INSR, IPMK, IRAK1, IRAK3, IRAK4, JAK1, LATS1, LCK, LIMK1, LIMK2, LMTK2, LYN, MAP2K1, MAP2K2, MAP2K3, MAP2K4, MAP2K5, MAP2K6, MAP3K1, MAP3K11, MAP3K2, MAP3K20, MAP3K21, MAP3K3, MAP3K4, MAP3K5, MAP3K6, MAP4K3, MAP4K4, MAP4K5, MAPK1, MAPK14, MAPK3, MAPK6, MAPK8, MAPK9, MARK2, MARK3, MASTL, MELK, MERTK, MET, MINK1, MST1R, MTOR, MYLK, NEK1, NEK2, NEK3, NEK9, NME4, NUAK1, PAK4, PDPK1, PDXK, PFKL, PFKP, PGK1, PHKG2, PI4K2B, PI4KA, PIK3C2A, PIK3C3, PIK3R4, PIKFYVE, PIP4K2A, PIP4K2B, PIP4K2C, PKM, PKMYT1, PKN1, PKN2, PLK1, PLK4, PRKAA1, PRKAA2, PRKACA, PRKACB, PRKCA, PRKCD, PRKCG, PRKD2, PRKD3, PRKDC, PRKG1, PTK2, PTK2B, PTK6, RIOK2, RIPK2, RIPK3, ROCK1, ROCK2, RPS6KA1, RPS6KA3, RPS6KA4, RPS6KA5, RPS6KB1, SIK2, SIK3, SLK, SRC, SRPK1, SRPK2, STK10, STK11, STK16, STK17B, STK24, STK3, STK32C, STK33, STK35, STK36, STK38, STK38L, STK4, STRADA, STRADB, SYK, TAOK1, TAOK2, TAOK3, TBK1, TEC, TGFBR1, TGFBR2, TK2, TLK1, TLK2, TNIK, TNK1, TNK2, TP53RK, TTK, TTN, TYK2, TYRO3, ULK3, VRK2, WEE1, YES1
Column: mmc2.xlsx-Diehl_et_al_Data_File_S2-Unnamed_0; mmc2.xlsx-Diehl_et_al_Data_File_S2-Gene_name; mmc3.xlsx-Diehl_et_al_Data_File_S3-Unnamed_0; mmc3.xlsx-Diehl_et_al_Data_File_S3-Gene_name
Caption: Data File S2

Genes (264): AAK1, ABL1, ABL2, ACVR1, ACVR1B, ACVR2A, ADCK1, ADK, AGK, AKT1, AKT2, ARAF, ATM, ATR, AURKA, AURKB, AXL, BCKDK, BMP2K, BMPR1A, BMPR2, BRAF, BUB1, CAMK1, CAMK1D, CAMK2D, CAMK2G, CAMKK2, CDC42BPA, CDC42BPB, CDC7, CDK1, CDK12, CDK13, CDK14, CDK16, CDK17, CDK18, CDK19, CDK2, CDK4, CDK5, CDK6, CDK7, CDK8, CDK9, CHEK1, CHEK2, CHKA, CHKB, CHUK, CIT, CLK2, CLK4, COQ8B, CSK, CSNK1A1, CSNK1D, CSNK1E, CSNK1G1, CSNK1G2, CSNK1G3, CSNK2A1, CSNK2A2, DAPK3, DCK, DDR1, DMPK, DSTYK, DYRK1A, DYRK1B, EGFR, EIF2AK1, EIF2AK2, EIF2AK4, EPHA1, EPHA2, EPHA4, EPHA7, EPHB2, EPHB3, EPHB4, ERBB3, ERN1, FASTKD5, FER, FGFR1, FGFR2, FN3K, FN3KRP, FRK, FYN, GAK, GALK1, GRK6, GSK3A, GSK3B, HYKK, IGF1R, IKBKB, IKBKE, ILK, INSR, IPMK, IRAK1, IRAK3, IRAK4, JAK1, LATS1, LCK, LIMK1, LIMK2, LYN, MAP2K1, MAP2K2, MAP2K3, MAP2K4, MAP2K5, MAP2K6, MAP3K1, MAP3K11, MAP3K2, MAP3K20, MAP3K21, MAP3K3, MAP3K4, MAP3K5, MAP3K6, MAP3K7, MAP4K2, MAP4K3, MAP4K4, MAP4K5, MAPK1, MAPK11, MAPK14, MAPK3, MAPK6, MAPK8, MAPK9, MAPKAPK5, MARK2, MARK3, MAST3, MASTL, MELK, MERTK, MET, MINK1, MST1R, MTOR, MYLK, NEK1, NEK2, NEK3, NEK6, NEK9, NME2, NME4, NUAK1, NUAK2, OXSR1, PAK4, PASK, PCK2, PDPK1, PDXK, PFKL, PFKM, PFKP, PGK1, PHKG2, PI4K2B, PI4KA, PIK3C2A, PIK3C3, PIK3R4, PIKFYVE, PIP4K2A, PIP4K2B, PIP4K2C, PIP5K1A, PKM, PKMYT1, PKN1, PKN2, PKN3, PLK1, PLK4, PRKAA1, PRKAA2, PRKACA, PRKACB, PRKACG, PRKCA, PRKCD, PRKCG, PRKD2, PRKD3, PRKDC, PRP4K, PTK2, PTK2B, PTK6, RIOK2, RIPK1, RIPK2, RIPK3, RIPK4, ROCK1, ROCK2, RPS6KA1, RPS6KA3, RPS6KA4, RPS6KA5, RPS6KB1, SGK3, SIK2, SIK3, SLK, SMG1, SRC, SRPK1, SRPK2, STK10, STK11, STK16, STK17A, STK17B, STK24, STK25, STK3, STK32C, STK33, STK35, STK36, STK38, STK38L, STK4, STRADA, STRADB, TAOK1, TAOK2, TAOK3, TBK1, TEC, TGFBR1, TGFBR2, TK2, TLK1, TLK2, TNIK, TNK1, TNK2, TP53RK, TRIM28, TTK, TYK2, TYRO3, ULK1, ULK3, VRK2, WEE1, YES1
Column: mmc7.xlsx-Diehl_et_al_Data_File_S6-Unnamed_0; mmc7.xlsx-Diehl_et_al_Data_File_S6-Gene_name
Caption: Data File S6

Paper: PMC8591367
